Gene lists read by software from the paper's tables and supplementary files (Rummagene). Names were converted to human gene symbols, whatever the organism studied; row order is not kept.

Genes (5): CXCL13, TIMM8A, HSPA9, UGT8, SRM
Column: 40345_2017_101_MOESM1_ESM.docx-1-Task

Paper: PMC5578943
